Source: Rummagene, which extracts columns of genes from supplementary tables. Genes are given as human symbols even where the study used another organism, and not in the table's order.

Genes (41): LYPLA1, PLA1A, GDE1, PLD6, PLD1, PLA2G5, PLA2G12A, PLA2G2A, PLA2G4F, PLA2G2E, SLC22A2, SLC44A1, GDPD2, PLA2G2D, GDPD5, PLA2G4C, PLA2G4E, LYPLA2, PLA2G2C, PLA2G3, PLA2G10, PCYT1B, PLA2G15, PLD2, PLAAT3, GDPD3, PLA2G1B, PLD5, PCYT1A, LYPLAL1, PLD4, CHKA, CHPT1, PLA2G6, PLA2G7, SLC5A7, SLC22A1, PLD3, GDPD1, PLA2G12B, CHKB
Column: bcr2729.nxml--Gene_symbol
Caption: associated with Hsp90 inhibition that could explain the alterations in choline metabolism observed following **1**  Summary of microarray data for enzymes associated with choline metabolismSLC5A7SLC44A1SLC22A1SLC22A2CHKACHKBPCYT1APCYT1BCHPT1PLA1APLA2G1BPLA2G2APLA2G2CPLA2G2DPLA2G2EPLA2G3PLA2G4CPLA2G4EPLA2G4FPLA2G5PLA2G6PLA2G7PLA2G10PLA2G12APLA2G12BPLA2G15PLA2G16PLD1PLD2PLD3PLD4PLD5PLD6LYPLA1LYPLAL1LYPLA2GDPD1GDPD2GDPD3GDPD5GDE1

Paper: PMC3096977
